Paper: PMC6370342
Gene lists read by software from the paper's tables and supplementary files (Rummagene). Names were converted to human gene symbols, whatever the organism studied; row order is not kept.

Column: elife-40470-supp3.docx-0-Associated_Gene
Caption: EC-restricted lncRNAs. 91 lncRNAs have protein-coding genes within 10 kb of the lncRNA gene (**Supplementary file 3**)  List of the EC-enriched lncRNAs that have associated protein-coding genes within 10 kb, showing parallel or inverse expression pattern with their associated genes
Genes (27): CREM, ECE1, EGFL7, ENSA, EPN2, ESAM, FKBP1A, FN3KRP, FOXC2, GOT2, HHIP, IKBKB, LRRC8B, MSTO1, MVD, NSUN2, POLM, PRKAR1B, PRR15, RBM18, RHBG, SRGN, STEAP1B, THBD, TTC19, UBE2L3, WDR81

Column: elife-40470-supp1.docx-0-Associated_gene_name
Caption: than two folds compared to the non-ECs (see Figure 1B for top 50 hits, **Supplementary file 1**)  List of top-50 EC-enriched lncRNAs and their associated genes
Genes (9): DMAC2, ECE1, EGFL7, FLI1, FOXC2, PRKAR1B, PTDSS2, SRGN, STEAP1B

Column: elife-40470-supp2.xlsx-Sheet1-Unnamed_9
Caption: 19 of them are known enhancer-like lncRNAs with nearby coding genes within 300 kb (**Supplementary file 2**)  List of EC-enriched enhancer-like lncRNAs from the array
Genes (16): ARSL, BCL2L11, BUD13, HCRTR1, HEMGN, IGFBPL1, KRTAP10-6, KRTAP10-8, LRRC8B, LRRC8C, PSORS1C1, RD3, TAFA3, TRAPPC12, TRIM14, ZNF326
